Paper: PMC10148121
Source: Rummagene, which extracts columns of genes from supplementary tables. Genes are given as human symbols even where the study used another organism, and not in the table's order.

Column: mmc2.xlsx-positive_top100-ensembl_gene_id; mmc2.xlsx-positive_top100-symbol
Caption: S4D, including many large and small ribosomal proteins (the gene list is included in **Table S3**)  Table S3. Gene lists of the interaction analysis between DAC and DEX, related to Figure 4
Genes (98): FAT1, DLGAP5, MET, ITGA6, SPTAN1, POGLUT3, ACSL4, IQGAP1, INSIG1, SPTBN1, MYOF, STOM, REEP3, RIGI, HUWE1, VCL, TIMP2, IFIT2, UHMK1, CCND1, LPIN2, MOB1A, SMARCA1, SPIN1, KIF11, IL7R, KIF20A, DDAH1, NT5E, FLNB, ERBIN, CENPF, KLHL5, CLIC4, MKI67, PJA2, HEG1, TGM2, TMED7, SMURF2, EGFR, TXNIP, ELK3, AXL, ATAD2, LAMP2, ELOVL5, ATP1A1, DAG1, IL6ST, TOP2A, ECT2, UGCG, ADAM9, CCL20, MEGF9, CAPN2, PAK2, FASN, FLNA, MYH9, GPRC5A, MSMO1, CDC27, APP, BIRC3, ASPM, PLS3, ADGRG6, EPAS1, PLAT, SORT1, AP2B1, USO1, GOLM1, S100P, IFIT1, SCD, ITPR3, CD46, PARP4, ANLN, LIPA, IFIT3, PLEC, TWSG1, CUL4B, SEMA3C, HSPA13, EDIL3, PRKDC, LDLR, CYBRD1, MBNL2, PODXL, DHCR24, CKAP2, ESYT2

Column: mmc2.xlsx-negative_top100-ensembl_gene_id
Caption: S4D, including many large and small ribosomal proteins (the gene list is included in **Table S3**)  Table S3. Gene lists of the interaction analysis between DAC and DEX, related to Figure 4
Genes (97): PHB2, PSMB7, RPL7, GRN, UCP2, CST4, RPS3A, CCT3, MMP1, C1QBP, CDC37, DDX39A, PSMC4, HLA-E, PARK7, SNRPG, MRPL37, EIF3D, SLC1A5, MRTO4, EEF2, PPM1G, METAP2, CST2, TXN, EBNA1BP2, CCT7, DYNLL1, PSMD4, RPL23, LYAR, G0S2, UBC, RPS6, RPL14, RRP9, DDX21, MMP3, SIGMAR1, BTF3, PSMD8, AAMP, PFDN2, BYSL, RPL19, RPL4, PSMD13, ABCF1, NOP56, APEX1, CSTB, RPS23, EIF3I, TOMM34, RPS7, UQCRH, ARF1, FTL, RPL27, SNRPE, MRPL47, NXT1, NPC2, TMEM147, RPS18, SLC39A7, PPP1R15A, EIF1, SNU13, RPLP0, CHMP4B, RPL24, TOMM22, AUP1, STOML2, RPL6, TMA7, RPL26L1, MAP2K3, SNRPC, IGFBP4, EEF1B2, CST1, MRPL2, SLC3A2, MRPS18B, RPL10A, PPIF, SF3B6, ODC1, RPS25, TUFM, EIF5B, TFPI2, RPL5, IMPDH2, NPM3

Column: mmc2.xlsx-negative_top100-symbol
Caption: S4D, including many large and small ribosomal proteins (the gene list is included in **Table S3**)  Table S3. Gene lists of the interaction analysis between DAC and DEX, related to Figure 4
Genes (98): TXN, CST2, PFDN2, RPL23, IMPDH2, RPL26L1, CSTB, MRPS18B, PPM1G, PPP1R15A, EIF1, FTL, PSMD4, SF3B6, CST1, PSMD8, AUP1, G0S2, PSMC4, ARF1, TFPI2, RPS6, RPL14, CST4, NPC2, EIF5B, PSMB7, RPL10A, RPL5, EIF3D, NOP56, MRPL2, MMP1, RPS18, APEX1, TMEM147, RPL4, EEF1B2, IGFBP4, MAP2K3, SLC3A2, SIGMAR1, ABCF1, SLC1A5, MRPL37, RPL6, RPLP0, EIF3I, DDX39A, SNRPE, SLC39A7, MRTO4, RPL27, MRPL47, PHB2, TOMM34, PPIF, ODC1, RPL7, RPL24, MT-ND6, TOMM22, SNU13, CCT3, RPS25, RPS7, GRN, CHMP4B, HLA-E, AAMP, UQCRH, UCP2, SNRPC, BYSL, PSMD13, DDX21, DYNLL1, EEF2, METAP2, RRP9, NPM3, BTF3, STOML2, CDC37, RPL19, C1QBP, CCT7, SNRPG, RPS23, TMA7, TUFM, EBNA1BP2, UBC, RPS3A, MMP3, NXT1, LYAR, PARK7
